Paper: PMC8684104
Source: Rummagene, which extracts columns of genes from supplementary tables. Genes are given as human symbols even where the study used another organism, and not in the table's order.

Column: 12864_2021_8152_MOESM4_ESM.xlsx-Supplemental_Table_2_1-Genes
Caption: Additional file 4: Supplementary Table S3. GTEX-annotated enhancer-gene pairs showed differential expression in AEC differentiation. 19 enhancer-gene pairs showed significant differential gene expression during AEC differentiation with log fold change (LogFC) greater than 2
Genes (18): AASS ACAD8 AHCY CASP8 CCZ1 CCZ1B CFLAR CHI3L2 EIF2S2 GCC2 LMO3 NBPF15 PPIL3 RCC1L SFTPA1 SFTPA2 THYN1 TRIM13

Column: 12864_2021_8152_MOESM3_ESM.xlsx-Sheet1-gene_name_significantly_correlated_to_SNP_in_GTEX
Caption: Additional file 3: Supplementary Table S2. Enhancer-gene pairs linked in GTEx. Enhancer gene pairs are displayed as the enhancer specific for either “AT2” or “AT-like” cells, alongside the coordinates of the enhancer, the identifier (rsID) of the SNP, the gene name, and the significance of the interaction between the SNP and gene in GTEx
Genes (53): AASS ACAD8 AHCY CASP8 CCZ1 CCZ1B CFLAR CHI3L2 CHIA CHRFAM7A CLK4 CPA6 DNTTIP1 EIF2S2 FA2H FAN1 FOXD4 GAD1 GCC2 GOLGA8T LIPN LIPT1 LMO3 NBPF15 NRGN NUTM2B PI3 PMS2 POM121 POM121C PPIL3 PSMD4 RCBTB1 RCC1L RFC3 RFX5 SETDB2 SFTPA1 SFTPA2 SIAE SLC46A2 SPA17 SPDYE5 SRP14 THYN1 TRIM13 TRIM73 TSGA10 WFDC3 ZNF25 ZNF365 ZNF37A ZNG1A

Column: 12864_2021_8152_MOESM2_ESM.xlsx-Supplemental_Table_1-Unnamed_0
Caption: we first undertook comprehensive epigenomic profiling of human AEC during differentiation from AT2 to AT**1**  Additional file 2: Supplementary Table S1. AT1 cell enriched markers across consortia. Genes significantly expressed in AT1 cells from the 2D AEC differentiation model (D0 vs D6, yellow), IPF Cell Atlas (blue), Molecular Atlas of Human Lung (purple), and control treatment AT1 scRNAseq from mouse (orange)
Genes (61): AGER AGRN ALCAM APLP2 ARHGEF26 CADM1 CAV1 CAV2 CD151 CLDN18 CLIC3 CLIC5 CLIP4 COL4A1 COL4A2 COL4A3 COL4A4 CRIP2 CUX1 DPYSL2 EHD2 EMP2 ENTREP1 EPS8L2 GJA1 GPRC5A HOPX IFI27 IGFBP7 KRT7 LAMA3 LAMA5 LAMB2 LIMCH1 LMO7 MAGI3 MYL12A MYL6 MYO1C NDST1 PDGFA PDPN PHLDB2 PLS3 PTPRF RIN2 RTKN2 SDC1 SEMA3B SEMA3E SLC39A8 SPARC SPOCK2 TIMP2 TIMP3 TMSB4X TNS1 UNC13D UTRN VAMP8 VEGFA
